Paper: PMC6252137
Source: Rummagene, which extracts columns of genes from supplementary tables. Genes are given as human symbols even where the study used another organism, and not in the table's order.

Column: v1.xml-Table_3-Speed_of_Processing
Genes (30): MCEMP1 SLC35D3 STXBP2 CDH3 ANGEL2 BTD MYF6 DIO3 AGR3 HSPA8 ANGEL1 NPBWR2 TUSC2 RPS6KC1 CDH1 TSNAXIP1 HYAL1 LRRC74A NDUFB8 ATF1 SEC31B WNT8B PCP2 TFDP2 RETN ZNF596 TMEM225 HIF1AN AGR2 OPRL1

Column: v1.xml-Table_3-Attention_Vigilance
Genes (28): ZNG1F SOX14 CEBPA KLK15 OR9G9 HSPA8 OR5M11 OR9G1 EVPLL ACTR3 LAMA4 FKBP9 OR5AR1 ABCB1 FOXD4L6 OR5M9 KLK1 HAX1 OR5M8 C16orf86 KLK3 ENKD1 OR5M3 ACD TOP3A RUNDC3B KLK2 PARD6A

Column: v1.xml-Table_3-Working_Memory
Genes (35): ACD CFAP73 PPM1B RASAL1 GFOD2 KLK15 KLK3 PARD6A EEIG1 PTN THAP11 MPZ C5orf22 SPRR2E KLK1 BRF2 CTCF SLC25A40 SPRR2B SPRR2F R3HCC1L NEUROD6 ADGRA2 TSNAXIP1 SDHC IRF4 RUNDC3B DRC10 E2F2 C16orf86 ZNF596 TPCN1 DDX54 CARMIL2 ENKD1

Column: v1.xml-Table_3-Verbal_Memory
Genes (30): MZB1 SHMT2 HSPA13 NXPH4 GTF2H1 OR2G2 GCSAML SPRN HOXD1 LDHC STAC3 PAIP2 MATR3 OR4D5 DTYMK TMEM225 ING5 LDHA SLC23A1 OR8D4 OR10S1 HOXD8 HOXD4 COXFA4L2 RPF2 OR6T1 ZBED11 NOMO3 HOXD3 TMEM59

Column: v1.xml-Table_3-Visual_Memory
Genes (25): DDOST PPIL2 ADH1A RNASEK BACC1 WIZ ARL6 CAMK2N2 COL28A1 PPM1B DNALI1 PROK2 PAQR9 GNL2 GLUD1 ECE2 FAM25A ZNF121 SNIP1 YPEL1 TFAP2B UBE2L3 DACT2 ALOX12 MN1

Column: v1.xml-Table_3-Reasoning_Problem_Solving
Genes (30): CATSPER2 CYP2F1 HIC1 CKMT1B PLPP5 DDHD2 FGFR1 KLRG2 SRSF10 OR5AN1 STRC SMG6 PPP1R35 APIP SERF2 NSD3 MEPCE OR5A1 PILRB TBX21 ZCWPW1 CYP2A13 SLC4A4 OR5A2 SPDYE3 LETM2 CHN1 CLTA BAG4 FKBP9

Column: v1.xml-Table_3-CMINDS_Composite_Score
Genes (27): BRINP2 FARP2 PPIL2 ATP6V1B1 GFOD2 YDJC BACC1 CARMIL2 TMEM225 CCDC116 DCLK3 PARD6A SDF2L1 ENKD1 C16orf86 EIF4E3 RNASE10 BLVRA ALOX12 ACD YPEL1 UBE2L3 VAX2 RNASEK PPM1B PAQR9 STK25
